Source: Rummagene, which extracts columns of genes from supplementary tables. Genes are given as human symbols even where the study used another organism, and not in the table's order.

Genes (5): GAPDH BGLAP RUNX2 COL1A1 SPP1
Column: am4c13246_si_001.pdf-1-Unnamed_0

Paper: PMC11783527
